Gene lists read by software from the paper's tables and supplementary files (Rummagene). Names were converted to human gene symbols, whatever the organism studied; row order is not kept.

Genes (6): RPS13, RPS15, RPS16, RPS17, RPS18, RPS19
Column: mmc1.docx-0-Page_No
Caption: Supplementary data 1

Paper: PMC7904494
